Gene lists read by software from the paper's tables and supplementary files (Rummagene). Names were converted to human gene symbols, whatever the organism studied; row order is not kept.

Genes (369): ACTA2, ADAP2, ADGRG1, ADGRG5, AEN, AICDA, AKAP12, AKTIP, ALDH7A1, AMOT, ANGPT1, ANKH, ANP32E, APBB3, APOBEC3H, ARHGEF25, ASB2, ASCC3, ASPH, ASPM, ASTN2, ATP2B4, ATP9A, AXIN1, B3GAT1, BAG2, BAX, BBC3, BCL2L11, BEST1, BFSP1, BIRC5, BLVRB, BNC2, BSPRY, BUB1B, C1orf21, C3orf52, CABYR, CACNA2D2, CACNA2D4, CCDC102A, CCDC102B, CCL4, CCL7, CCL8, CCND2, CCNG1, CD244, CD69, CD7, CDC42BPB, CDC50A, CDCA5, CDCA7, CDH1, CDHR1, CDKN1A, CDKN1C, CDKN2A, CDT1, CEP126, CEP170B, CLEC4C, CLU, CMBL, COL23A1, CPNE5, CPT1A, CST7, CTNND2, CTPS1, CTSW, CTTNBP2NL, CX3CR1, DACT1, DBN1, DDB2, DHCR7, DIPK1B, DLG3, DNAAF4, DNASE1L3, DOCK3, DPH2, DSCC1, DUSP2, E2F1, E2F5, E2F7, EBPL, EDA2R, EEF2K, EFHC2, EI24, ELOVL5, ENAH, ENPP5, EPHB2, EXO1, F5, F8, FAM3D, FANCA, FASLG, FBLN2, FDXR, FHL2, FLOT2, FN1, FOSL1, FZD5, FZD6, GADD45A, GALNT3, GATA6, GBP4, GDF15, GFI1, GFI1B, GFOD1, GINS2, GLS2, GMPR, GNG2, GNLY, GP1BB, GPER1, GPR34, GSS, GUCY1A1, H2AC16, H2BC15, H2BC21, H2BC5, HAPLN3, HBD, HES1, HHAT, HK3, HMMR, HOXA9, HPDL, HRH1, HRH4, HSDL2, HSH2D, HTR2B, HTRA1, IER5, IER5L, IFIT2, IFIT3, IFITM1, IL10, IL12A, IL12RB2, IL18R1, IL2RA, INKA2, INTU, IRS1, ITGB5, JCHAIN, KCNK13, KCNK5, KCNN4, KHDRBS2, KIF18A, KIF3C, KIFC3, KIR2DL2, KIR2DS2, KIR2DS4, KIR3DL1, KIR3DL2, KLRC1, KLRD1, KLRK1, LAMP5, LAPTM5, LGR6, LHFPL2, LIG1, LIM2, LINGO2, LMF1, LMNB1, LPA, LPAR6, LRRC46, LRRN1, LTBP2, MAD2L1, MAMDC4, MAP4K4, MARCHF3, MCM10, MDGA1, MDM2, MGME1, MKNK1, MLC1, MOXD1, MTHFD1L, MX1, MYB, MYC, MYO10, MYO1A, MYO7A, NANOG, NCALD, NCAPG, NCR3, NEXN, NISCH, NKG7, NMUR1, NREP, NRP1, OSBPL3, OTUD7B, PALD1, PARD6G, PAWR, PCNA, PDGFRB, PDK4, PDZD4, PGPEP1, PHGDH, PHLDA3, PHPT1, PI4K2A, PIF1, PIMREG, PLAAT2, PLAAT4, PLEK2, PLEKHG3, PLK2, PLK3, PLXNA2, PPA1, PPM1D, PPP1R9A, PRF1, PRKAB1, PRKCB, PRKCE, PRKD1, PSMB9, PTGDS, PTGFRN, PTP4A1, PVRIG, PYCR1, RAB27A, RAC2, RAD54L, RAX, RB1, RCN3, REV3L, RGL1, RGMA, RGS3, RIGI, RNASE1, RPS27L, RPS6KA2, RRS1, RSAD2, RTP4, S1PR5, SAMD9, SAMD9L, SCHIP1, SELENOP, SERP2, SESN1, SGCE, SGO1, SH2D1B, SH3BP4, SHD, SKIL, SLC16A6, SLC25A23, SLC2A5, SLC35F2, SLC37A2, SLC39A14, SLC46A2, SLC4A4, SLC60A1, SLC7A11, SLC7A6, SLC7A8, SLCO4C1, SLFN13, SMOX, SOCS2, SOX2, SPATA9, SPIB, SPICE1, SPN, SPON2, SSUH2, ST14, STAMBPL1, STEAP4, TANC1, TARP, TBX21, TENT5C, TGFBI, TGFBR3, THBS1, THEM6, TICRR, TIGAR, TIGIT, TK1, TLE1, TLR9, TMEM139, TMEM156, TMEM68, TNFRSF10B, TNFRSF10D, TNFSF4, TOX, TP53I3, TP53INP1, TPD52, TREML2, TRIAP1, TRIM14, TRIP6, TSPAN13, TSPAN2, TTC16, TUBB2A, TWNK, TXNIP, UBD, UBXN10, UHRF1, ULBP2, UNC13B, UNC45B, USP18, VENTX, VIPR2, VWCE, XCL1, XCL2, XPC, ZBP1, ZFAT, ZMAT3, ZMAT4, ZNF337, ZNF485, ZNF704, ZNF79
Column: pone.0031293.s005.xls-2_0Gy-1g-Unnamed_1
Caption: are represented as color scale. The lists of significantly miRNA-mRNA anti-correlations are reported in **Table S3**  Functional anti-correlations in 1 g. List of the most significant miRNA-mRNA relationships (Spearman index <−0.775) performed by MAGIA, in human PBL at 24 h after irradiation with 2Gy and incubation in 1 g. The table includes RefSeq ID, gene symbol, mRNA description, anti-correlated miRNA, Spearman correlation index, gene and miRNA expression levels of each putative anti-correlated pairs of miRNA and mRNA in the same sample.(XLS)  Click here for additional data file

Genes (377): ABCA2, ABCC3, ACSS1, ACTC1, ADAMTS13, ADGRA2, ADGRG5, AEN, AHRR, AICDA, ALDOC, ANXA6, AP1S3, AP3B2, APOL1, APOL2, APOL6, ARF4, ARG2, ARHGAP25, ARHGEF19, ARL3, ASAP3, ASB12, ASCC3, ASIC4, ATM, ATP8B2, B3GAT1, B4GALT2, BANK1, BAX, BBX, BCL11A, BIRC5, BTBD3, BTN3A1, C1R, C9orf72, CACNA2D4, CAPN12, CAPZA2, CARD11, CBLB, CCDC102A, CCDC28B, CCDC50, CCDC69, CCDC88A, CCND2, CD22, CD300A, CD72, CD79A, CD79B, CD93, CDC42BPA, CDC45, CDC50A, CDCA7, CDK5R1, CDKN1C, CELSR3, CEP170B, CEP97, CHMP7, CHRNB1, CLEC2D, CLEC4A, CLN5, CMBL, COLEC12, CPNE5, CRYBB3, CTSW, CX3CR1, CXCL10, CXCL9, DCAF1, DCK, DCP1B, DHCR7, DLG3, DLX3, DMXL2, DNMT3A, DOCK3, DOK7, DUSP6, E2F1, E2F5, EDA2R, EHD3, EI24, EIF5A, ELOVL6, ENPP4, ENPP5, ERG28, ETS1, FANCF, FBN3, FCRL2, FCRL3, FCRLA, FHL2, FMR1, FUT7, FXN, GABRA3, GAD1, GADD45B, GALNT14, GAMT, GATA1, GBP1, GBP3, GBP4, GDF11, GDF15, GFOD1, GJB4, GLS2, GNA12, GNLY, GPER1, GPX3, GRAP2, GRWD1, GUCY1A1, H2AC11, H4C9, HBD, HDAC9, HLA-DOA, HMMR, HOXB4, HRK, HSDL2, HSPA8, HTR7, IFT70A, IKZF2, IKZF3, IL12A, IL12RB2, IL16, IL2RG, IL32, IPO4, IQCK, IRAK3, IRF1, ISG20, JADE2, JAK2, JAKMIP1, JHY, KDELR2, KIF18A, KIF19, KIF21B, KIFC1, KIR2DL2, KIR2DL4, KIR2DS2, KIR2DS4, KIR3DL1, KIR3DL2, KLHDC1, KLRK1, KRTAP8-1, L3MBTL3, LAMP5, LAT, LAX1, LCK, LCN2, LDLR, LIM2, LIMD2, LPAR5, LPCAT1, LRBA, LRIG1, LRRC46, LTBP3, LY6E, LYNX1, MAFG, MAMDC4, MAP4, MAP4K4, MAPK6, MATK, MCC, MCFD2, MDGA1, MDM2, MEF2B, MEF2D, MEST, MFHAS1, MITF, MMEL1, MOCS1, MRM1, MRPS2, MRTFB, MSMO1, MTMR1, MUC20, MYBL1, MYC, NAALADL1, NAPSA, NCK2, NEDD9, NETO2, NHERF1, NIN, NR2C2, NR2C2AP, NUDCD2, NUDT15, NUP210, OSBPL10, P2RX5, P3H4, PARP14, PATZ1, PAWR, PCNA, PCNP, PCNX2, PDGFD, PDK3, PGM1, PGM5, PGPEP1, PHLDA3, PIK3CD, PIK3R3, PKIG, PLAAT4, PLEKHG5, PLK2, PMS2, PNOC, POLR3A, POLR3D, POMGNT1, POU2AF1, PPP1R9A, PPP2R3A, PRF1, PRICKLE1, PSMB8, PSME1, PTGDR, PTP4A1, PTPN4, PTPN7, PTPRCAP, PTPRF, QSOX2, RAB6B, RAB7B, RALGPS2, RAPH1, RASD2, RASGEF1A, RBL2, RGMA, RGS3, RHOF, RIPOR2, RMI2, RNF213, RNPS1, RRM2B, RRP1, RRS1, RUNX3, RUVBL1, S100A11, S1PR5, SAMD3, SBF2, SCD, SEMA3G, SEPTIN10, SERBP1, SERPINA6, SERPINB8, SH2D3C, SHD, SIPA1L2, SLC25A38, SLC2A1, SLC2A5, SLC36A4, SLC44A2, SLC6A6, SLC7A6, SLFN13, SMTN, SOWAHC, SOX4, SP140, SPATA13, SPDYE1, SPIB, SPON2, SRA1, SSH1, STAMBPL1, STAT1, STAT5A, STK35, STN1, SYNJ2, TANC1, TAPBP, TCL1A, TGFBR3, TICRR, TIGAR, TLR3, TMEM140, TMEM68, TNFRSF10B, TNFRSF17, TNFSF4, TP53, TPD52L1, TRIAP1, TRIM14, TRIM17, TRIM36, TRIM5, TRIM56, TSPAN17, TTC39C, TWNK, UBASH3A, UBE2C, UBE2L6, UBE3D, UBTF, UGT8, UNC5CL, USP40, UTP25, VANGL1, VMO1, VWCE, WDR89, WEE1, WIPF1, XCL1, XCL2, XPC, XPO5, ZAP70, ZBTB16, ZBTB9, ZDHHC14, ZDHHC21, ZEB1, ZMAT4, ZNF337, ZNF507, ZNF669, ZNF696, ZNF783, ZNFX1
Column: pone.0031293.s006.xls-2_0Gy-MMG-Unnamed_1
Caption: color scale. The lists of significantly miRNA-mRNA anti-correlations are reported in Table S3 and **Table S4**  Functional anti-correlations in MMG. List of the most significant miRNA-mRNA relationships (Spearman index <−0.775) performed by MAGIA, in human PBL at 24 h after irradiation with 2Gy and incubation in modeled microgravity. The table includes RefSeq ID, gene symbol, mRNA description, anti-correlated miRNA, Spearman correlation index, gene and miRNA expression levels of each putative anti-correlated pairs of miRNA and mRNA in the same sample.(XLS)  Click here for additional data file

Genes (35): AEN, ATM, BAX, BBC3, BIRC5, CCND2, CCNG1, CDKN1A, CDKN1C, CDKN2A, DDB2, EI24, FANCA, FANCF, FDXR, GADD45A, GADD45B, IER5, LIG1, MDM2, MYC, PCNA, PHLDA3, PPM1D, RRM2B, SESN1, STAT5A, THBS1, TNFRSF10B, TNFRSF10D, TP53, TP53I3, TRIAP1, XPC, ZMAT3
Column: pone.0031293.pdf-4-Gene_symbol

Paper: PMC3276573
